Source: Rummagene, which extracts columns of genes from supplementary tables. Genes are given as human symbols even where the study used another organism, and not in the table's order.

Genes (11): FGF2, CCL2, EGF, IL3, IL5, IL17A, IL9, IL13, CCL7, IL2, IL4
Column: Data_Sheet_1.DOCX-1-Analyte
Caption: Supplementary Table **1**  Click here for additional data file

Paper: PMC6186799
